Paper: PMC10696767
Gene lists read by software from the paper's tables and supplementary files (Rummagene). Names were converted to human gene symbols, whatever the organism studied; row order is not kept.

Column: 12014_2023_9445_MOESM3_ESM.xlsx-Peptides-Unnamed_4; 12014_2023_9445_MOESM3_ESM.xlsx-Proteins-Unnamed_2
Caption: Extracellular lysine residues of proteins expressed in PC-**3**  Additional file 3: Table S1. Biotinylated peptides detected in common in all replicates. Table S2. Biotinylated proteins detected in common in all replicates
Genes (1404): AARS1, ABCA1, ABCA7, ABCC1, ABCE1, ABCF1, ABCF3, ABI3BP, ACACA, ACAT2, ACIN1, ACLY, ACOT7, ACOX1, ACP2, ACSL3, ACSL5, ACTB, ACTC1, ACTN1, ACTN4, ACVR1, ADAM10, ADAM15, ADAM17, ADAM19, ADAM22, ADAM9, ADAMTS1, ADAMTS15, ADGRA3, ADGRB3, ADGRE5, ADGRF1, ADGRG1, ADGRL1, ADK, ADSL, AGRN, AHCY, AHCYL1, AHNAK, AHNAK2, AHSA1, AHSG, AIFM1, AIMP2, AK1, AK2, ALB, ALCAM, ALDH1A3, ALDH3A2, ALDOA, ALDOC, ALG5, ALYREF, AMIGO2, ANGPTL4, ANKFY1, ANO1, ANO6, ANPEP, ANTXR1, ANTXR2, ANXA1, ANXA11, ANXA2, ANXA5, ANXA6, ANXA7, AP1M1, AP2A1, AP2B1, AP2M1, AP2S1, AP3S1, APLP2, APOB, APOBEC3C, APP, APRT, AQR, AREG, ARF4, ARGLU1, ARHGAP17, ARHGAP29, ARHGDIA, ARHGEF38, ARL6IP1, ARL8B, ARPC1B, ARPC2, ARPC3, ASIC1, ASPH, ATAD2, ATAD3A, ATG3, ATIC, ATL3, ATP1A1, ATP1B1, ATP1B3, ATP2A2, ATP2B1, ATP5F1A, ATP5F1B, ATP5IF1, ATP5MF, ATP5MJ, ATP5PB, ATP5PO, ATP6AP1, ATP6AP2, ATP6V1C1, ATRN, AXL, B2M, B4GAT1, BAG2, BANF1, BCAM, BCAP31, BCLAF1, BMPR1A, BMPR2, BOP1, BPNT2, BRD9, BRI3BP, BRIX1, BROX, BSG, BTC, BTF3, BTN2A1, BTN3A1, BUD31, BZW1, C19orf33, C4A, CA12, CA9, CACNA1D, CADM2, CADM4, CALM3, CALR, CALU, CAMK2D, CAND1, CANX, CAP1, CAPN1, CAPN2, CAPNS2, CAPZA1, CAPZA2, CAPZB, CARMIL3, CASK, CAST, CAT, CBR1, CBX1, CCDC106, CCDC124, CCDC47, CCDC6, CCN1, CCNY, CCRL2, CCT2, CCT3, CCT4, CCT5, CCT6A, CCT7, CCT8, CD109, CD151, CD320, CD33, CD44, CD46, CD47, CD55, CD58, CD59, CD63, CD81, CD9, CD99, CD99L2, CDC37, CDC42, CDC50A, CDC5L, CDCP1, CDH1, CDH11, CDH12, CDH2, CDH3, CDH6, CDK1, CDON, CEBPZ, CELSR1, CELSR2, CEMIP2, CEP350, CFL1, CHD4, CISD1, CIT, CKAP4, CLDN11, CLDND1, CLIC1, CLIC4, CLMP, CLPB, CLTA, CLTC, CLU, CMBL, CNBP, CNOT9, CNTN1, CNTNAP1, COL6A1, COMMD9, COPA, COPB2, COPG1, COPZ1, CORO1B, CORO1C, COTL1, COX17, COX4I1, CPD, CPM, CPNE1, CPNE3, CPOX, CPSF4, CPSF7, CPT1A, CRABP2, CRIM1, CRIP2, CRKL, CSDE1, CSE1L, CSNK1D, CSNK1G3, CSNK2A1, CSNK2A2, CSNK2B, CSPG4, CSTB, CTNNBL1, CTNND1, CTPS1, CTTN, CUL1, CUL2, CUL3, CUTA, CXADR, CYB5B, CYB5R3, CYC1, CYCS, CYRIB, DAG1, DAP, DARS1, DBN1, DCBLD1, DCBLD2, DCTN1, DDAH2, DDB1, DDR1, DDX1, DDX17, DDX21, DDX23, DDX24, DDX39A, DDX39B, DDX3X, DDX5, DEK, DGAT1, DHCR24, DHCR7, DHX15, DHX36, DHX9, DISP1, DKC1, DKK1, DLD, DLG1, DLST, DNAJA1, DNAJB1, DNAJC8, DNASE1L1, DPP4, DSC2, DSC3, DSG2, DSTN, DTYMK, DYNC1H1, DYNLL1, DYNLL2, EBNA1BP2, ECE1, ECI2, EDIL3, EEF1A1, EEF1A2, EEF1B2, EEF1D, EEF1E1, EEF1G, EEF2, EFHC2, EFNA1, EFNA5, EFNB1, EFNB3, EFTUD2, EGFR, EHD1, EHD4, EIF1AX, EIF2S1, EIF2S2, EIF2S3, EIF3A, EIF3B, EIF3CL, EIF3D, EIF3E, EIF3G, EIF3H, EIF3I, EIF3L, EIF3M, EIF4A1, EIF4A3, EIF4E, EIF4G1, EIF4H, EIF5, EIF5A, ELAVL1, ELF1, ELFN2, ELOC, EMB, EMC1, EMP2, ENG, ENO1, ENPP1, ENTPD2, EPB41L2, EPCAM, EPHA2, EPHA4, EPHA5, EPHA7, EPHB2, EPHB3, EPHB4, EPRS1, ERBB2, ERBB3, ERH, ERLEC1, ERLIN1, ESAM, ESD, ESPL1, ESYT1, EWSR1, EXOSC7, EZR, F11R, F2, F2RL1, F5, F7, FABP5, FADS2, FAF2, FAM162A, FAM171A1, FAM171A2, FAM194C, FAM234A, FAM81A, FAM91A1, FAS, FASN, FAT1, FAT4, FBL, FBN1, FBN2, FBXL6, FCGRT, FEN1, FGB, FGFBP1, FGFR1, FGFR4, FGFRL1, FHL1, FKBP1A, FKBP2, FKBP3, FKBP8, FLNA, FLNB, FLNC, FLOT1, FLRT3, FN1, FOLH1, FRAS1, FSCN1, FST, FUBP1, FUS, FUT8, FXR1, FZD2, FZD4, FZD6, FZD8, G3BP1, G6PD, GALNT1, GALNT2, GANAB, GAPDH, GAR1, GART, GCC2, GCN1, GDAP1, GDF15, GDI2, GET3, GGH, GGT1, GLE1, GLG1, GLO1, GLT8D1, GMPS, GNA13, GNAI2, GNB1, GNB2, GNG5, GOLGB1, GOLIM4, GOLM2, GPATCH2, GPC1, GPC2, GPC4, GPC6, GPI, GPR63, GPS1, GRN, GRPR, GSN, GSPT1, GSS, GSTK1, GSTP1, GTPBP4, H1-0, H1-2, H1-3, H1-4, H1-5, H2AC14, H2AC20, H2AC21, H2AC25, H2AX, H2AZ2, H2BC12, H2BC18, H2BC21, H2BC3, H3-3A, H3-7, H4C2, HACD2, HACL2, HADHA, HADHB, HARS1, HBA2, HBD, HCCS, HDAC1, HDLBP, HEATR1, HEATR5B, HEPHL1, HFE, HINT1, HK1, HLA-A, HLA-B, HLA-C, HLA-E, HMGA1, HMGB1, HMGB2, HMGB3, HMGN1, HMGN2, HMGN3, HNRNPA0, HNRNPA1, HNRNPA2B1, HNRNPA3, HNRNPAB, HNRNPC, HNRNPD, HNRNPDL, HNRNPF, HNRNPH1, HNRNPH3, HNRNPK, HNRNPL, HNRNPLL, HNRNPM, HNRNPR, HNRNPU, HNRNPUL2, HP1BP3, HPCA, HPSE2, HS6ST2, HSD17B12, HSD17B4, HSP90AA1, HSP90AB1, HSP90B1, HSPA13, HSPA1B, HSPA4, HSPA5, HSPA8, HSPA9, HSPD1, HSPE1, HSPG2, HSPH1, HTRA1, HYAL2, HYOU1, IARS1, ICAM1, IDE, IFNAR1, IFNGR1, IGF1R, IGF2R, IGSF8, IL13RA1, IL13RA2, IL17RA, IL18R1, IL1RAP, IL27RA, IL6R, IL6ST, ILF2, ILF3, IMMT, IMPDH2, INHBA, INHBB, INSR, INTS3, IPO4, IPO7, IQGAP1, IRF2BPL, ITFG1, ITGA1, ITGA10, ITGA2, ITGA3, ITGA5, ITGA6, ITGA7, ITGAV, ITGB1, ITGB2, ITGB3, ITGB4, ITGB5, ITGB8, ITIH2, ITIH4, ITM2B, JAG1, KANK2, KARS1, KCNMB1, KDSR, KHDRBS1, KIAA0319L, KIAA1549L, KIF20A, KIF23, KIF5B, KIRREL1, KITLG, KPNA1, KPNB1, KRT18, KRT19, KRT3, KRT7, KRT75, KRT8, KRT81, KTN1, LAMA3, LAMA5, LAMB1, LAMC1, LAMC2, LAMC3, LARS1, LAS1L, LASP1, LBR, LDHA, LDHB, LDLR, LDLRAD3, LGALS1, LGALS3, LGMN, LGR4, LIPG, LMAN1, LMAN2, LMLN, LMNA, LMNB1, LMNB2, LMO7, LNPEP, LOC102724023, LONP1, LOXL2, LPAR1, LPAR3, LPCAT1, LPIN3, LRATD2, LRIG2, LRP1, LRP10, LRP5, LRP6, LRP8, LRPAP1, LRRC59, LRRC8C, LRRC8D, LRRC8E, LSAMP, LSM12, LTA4H, LTBP1, LTBR, LUZP1, LYPD3, M6PR, MACROH2A1, MAGED2, MAGOH, MAN1A1, MANF, MAP2K2, MAP4, MAP4K4, MAPRE1, MARCKS, MARCKSL1, MAT2A, MATR3, MBNL1, MBOAT7, MCAM, MCM2, MCM3, MCM4, MCM5, MCM6, MCTS1, MDH1, MDH2, MDK, MEF2B, MEGF8, MEGF9, MELTF, MERTK, MET, METAP2, MFAP3, MFGE8, MFN2, MGST3, MIA3, MICA, MICALL2, MICB, MIF, MILR1, MLEC, MME, MMP14, MMP16, MMP17, MMRN1, MOXD1, MPZL1, MRC2, MRPS26, MSMP, MSN, MST1R, MT1X, MTA2, MTAP, MTDH, MTHFD1, MTPN, MUC5B, MYBBP1A, MYDGF, MYH10, MYH13, MYH9, MYL6, MYO1B, MYO1C, MYO5A, MYOF, MYORG, NACA, NAMPT, NANOGNB, NANS, NAP1L1, NAT10, NCAM2, NDUFB10, NDUFB5, NDUFS2, NECTIN1, NECTIN2, NECTIN3, NEDD8, NEGR1, NEO1, NHERF2, NIBAN2, NID1, NLGN1, NLGN2, NLGN4X, NME1, NME2, NOLC1, NOMO2, NONO, NOP56, NOP58, NOTCH1, NOTCH2, NPEPPS, NPM1, NPR2, NPR3, NPTN, NRP1, NRP2, NRXN3, NSF, NSUN2, NT5C2, NT5E, NTN4, NTNG1, NUCKS1, NUCLEOLIN, NUDC, NUMA1, NUP155, NUP205, NUP210, NXF1, OCIAD2, OGDH, OLR1, OPA1, OSTC, OTUB1, OTULINL, P4HA1, P4HB, PA2G4, PABPC1, PABPC4, PABPN1, PACC1, PAFAH1B1, PAICS, PAIP1, PANX1, PAPOLA, PARP1, PC, PCBP1, PCBP2, PCDH18, PCDH7, PCDH9, PCDHA12, PCDHAC2, PCDHB2, PCDHB4, PCDHGB5, PCNA, PDAP1, PDCD5, PDCD6IP, PDGFB, PDIA3, PDIA4, PDIA6, PDLIM1, PEBP1, PFDN1, PFDN4, PFDN5, PFKL, PFKP, PFN1, PFN2, PGAM1, PGAM5, PGD, PGK1, PGLS, PGRMC1, PGRMC2, PHB2, PHF5A, PHGDH, PIK3R4, PIN4, PIP4K2C, PKM, PKN2, PLAT, PLAU, PLAUR, PLEC, PLK1, PLOD3, PLPP3, PLS3, PLXNA1, PLXNA2, PLXNA3, PLXNB1, PLXNB2, PNN, PNPLA6, PODXL, POFUT2, POLDIP3, POLR1A, POR, POSTN, PPA1, PPAT, PPIA, PPIB, PPIF, PPIL2, PPP1CA, PPP2R1A, PPP2R2A, PRDX1, PRDX2, PRDX4, PRDX6, PRKAA1, PRKAR1A, PRKCSH, PRKDC, PRMT1, PRNP, PROCR, PRPF19, PRPF6, PRPS1, PRPS2, PRSS1, PRSS23, PSAP, PSEN1, PSMA2, PSMA3, PSMA6, PSMB2, PSMB3, PSMB5, PSMC2, PSMC3, PSMC5, PSMC6, PSMD1, PSMD10, PSMD11, PSMD12, PSMD13, PSMD2, PSMD3, PSMD6, PSMD7, PSMD8, PSME2, PSPC1, PTBP1, PTGES3, PTK7, PTPN1, PTPRF, PTPRJ, PTPRK, PTPRM, PTPRS, PVR, PXN, PYCR3, PYGB, QARS1, RAB10, RAB1A, RAB1B, RAB21, RAB34, RAB35, RAB6C, RAB7A, RAB8A, RABL3, RAC1, RAC2, RACK1, RALY, RAN, RANBP1, RAP1B, RARS1, RBFOX3, RBM14, RBM25, RBMX, RDX, RECK, RER1, RHBDF1, RHBDF2, RHOA, RHOC, RHOT1, RIDA, RING1, RNPS1, ROBO1, ROBO2, ROCK1, ROR1, RPA1, RPA3, RPF1, RPL10, RPL10A, RPL11, RPL12, RPL13, RPL13A, RPL14, RPL15, RPL17, RPL18, RPL18A, RPL19, RPL21, RPL22, RPL23, RPL23A, RPL24, RPL26, RPL27, RPL27A, RPL28, RPL29, RPL3, RPL30, RPL31, RPL32, RPL34, RPL35, RPL35A, RPL36, RPL36AL, RPL37, RPL37A, RPL38, RPL4, RPL5, RPL6, RPL7, RPL7A, RPL8, RPLP0, RPLP2, RPN1, RPN2, RPS10, RPS11, RPS12, RPS13, RPS14, RPS15, RPS15A, RPS16, RPS17, RPS18, RPS19, RPS2, RPS20, RPS21, RPS23, RPS25, RPS26, RPS27, RPS28, RPS3, RPS3A, RPS4X, RPS5, RPS6, RPS7, RPS8, RPS9, RPSA, RRBP1, RRP12, RRP15, RSL1D1, RTCB, RTN4, RTN4R, RTTN, RUVBL1, RUVBL2, RYK, S100A10, S100A16, S100A6, S1PR3, SAFB, SAFB2, SAR1A, SARNP, SCARB1, SCARF2, SCP2, SCRIB, SDC1, SDC4, SDHA, SDHAF4, SDK1, SEC22B, SEC23A, SEC24C, SEC61B, SEC61G, SEMA3A, SEMA3C, SEMA3D, SEMA3F, SEMA4B, SEMA4C, SEMA4D, SEMA4G, SEMA6A, SEMA7A, SEPTIN10, SEPTIN11, SEPTIN7, SEPTIN9, SERBP1, SERP1, SERPINC1, SERPINE1, SERPINH1, SET, SEZ6L2, SF3A1, SF3A3, SF3B1, SF3B2, SF3B6, SFPQ, SFXN1, SGPL1, SH3BGRL3, SHISA5, SHISAL1, SHMT2, SIDT1, SIGIRR, SIN3A, SIPA1L1, SIRPA, SLC12A2, SLC12A7, SLC16A1, SLC16A3, SLC1A5, SLC23A2, SLC24A1, SLC25A1, SLC25A12, SLC25A22, SLC25A4, SLC25A5, SLC25A6, SLC2A1, SLC35B2, SLC38A1, SLC38A2, SLC39A10, SLC39A6, SLC39A7, SLC3A2, SLC44A1, SLC44A2, SLC4A11, SLC4A2, SLC4A7, SLC5A3, SLC7A11, SLC9B2, SLCO4A1, SLIT2, SLITRK4, SLITRK6, SLTM, SMARCAD1, SMC1A, SMC3, SMC4, SMCHD1, SMPDL3B, SND1, SNRNP200, SNRPA, SNRPB, SNRPC, SNRPG, SNU13, SNW1, SOD1, SORL1, SORT1, SPAG9, SPCS2, SPINT1, SPINT2, SPRY4, SPTAN1, SPTBN1, SPZ1, SQSTM1, SRP14, SRP72, SRP9, SRRT, SRSF1, SRSF9, SSR3, SSRP1, ST3GAL1, STAG2, STC2, STEAP1B, STEAP3, STIM1, STIP1, STMN1, STN1, STRAP, STT3A, SUB1, SULF2, SUMO1, SUMO2, SUPT16H, SUPV3L1, SURF4, SUSD2, TAGLN2, TALDO1, TARDBP, TCERG1, TCOF1, TCP1, TECR, TENM1, TENM4, TF, TFPI, TFPI2, TFRC, TGFBR3, TGOLN2, THBS1, THOC2, THOC6, THRAP3, TIAM1, TIE1, TIMCC, TIMM9, TIMP2, TKT, TLN1, TM2D1, TM9SF2, TMED4, TMEFF1, TMEM109, TMEM132A, TMEM205, TMEM33, TMOD2, TMPO, TMSB4X, TMX1, TNC, TNFRSF10A, TNFRSF10B, TNFRSF11A, TNFRSF1A, TNFRSF21, TNPO1, TNPO3, TNXB, TOMM34, TOMM70, TOP1, TOP2A, TOP2B, TPBG, TPD52L2, TPI1, TPM3, TPM4, TPR, TPT1, TRAM1, TRAP1, TRHDE, TRIM25, TRIM28, TRIR, TRPC3, TSLIG3B, TSPAN1, TSPAN15, TSPAN33, TSPAN4, TSPAN6, TSPAN8, TSPAN9, TTN, TTYH3, TUBA1A, TUBA4A, TUBAL3, TUBB, TUBB3, TUBB4B, TWF1, TXLNG, TXN, TXNDC5, TXNRD1, U2AF2, UBA1, UBA2, UBA52, UBA6, UBE2L5, UBE2M, UBE2N, UBE2O, UBE2S, UBE2V1, UBN1, UBR4, UBTF, UFC1, ULBP1, ULBP2, ULBP3, UNC5B, UPF1, UQCR10, UQCRH, USP14, UTRN, UXS1, VAMP8, VAPA, VAPB, VARS1, VASN, VCAN, VCL, VCP, VDAC1, VDAC2, VDAC3, VIM, VPS4B, VSIR, VTN, WARS1, WDR1, WDR18, WDR43, WFS1, WIZ, WLS, WNT5A, WNT7A, XRCC5, XRCC6, YARS1, YBX1, YES1, YLPM1, YWHAB, YWHAE, YWHAQ, YWHAZ, ZBTB11, ZFPL1, ZFR, ZMPSTE24, ZNF207, ZNF607, ZNF66, ZNF770, ZNF800, ZYX
